Gene lists read by software from the paper's tables and supplementary files (Rummagene). Names were converted to human gene symbols, whatever the organism studied; row order is not kept.

Genes (10): MT-ND1, MT-CYB, MT-ND2, MT-CO3, MT-ND6, MT-ND5, MT-ND3, MT-ATP6, MT-CO1, MT-ND4
Column: 41398_2023_2518_MOESM3_ESM.xlsx-Table_S1-Unnamed_3
Caption: 25 mtSNPs and **1**  Supplementary tables

Genes (9): MT-ND3, MT-ATP6, MT-ND4, MT-ND2, MT-CO1, MT-ND5, MT-ND1, MT-CO3, MT-CYB
Column: 41398_2023_2518_MOESM3_ESM.xlsx-Table_S2-Unnamed_3
Caption: 25 mtSNPs and **1**  Supplementary tables

Genes (7): MT-ND5, MT-ND4, MT-CO3, MT-CO1, MT-ND2, MT-ND1, MT-CYB
Column: 41398_2023_Article_2518.pdf-10-mtDNA

Genes (6): MT-ND5, MT-ND2, MT-CYB, MT-ND1, MT-ND4, MT-CO3
Column: 41398_2023_Article_2518.pdf-12-mtDNA

Paper: PMC10284875
